Paper: PMC10317895
Gene lists read by software from the paper's tables and supplementary files (Rummagene). Names were converted to human gene symbols, whatever the organism studied; row order is not kept.

Column: 125_2023_Article_5931.nxml--Glycolysis_gene
Caption: p65 binding sites in genes that specifically govern glycolysis. We found that eight of **1**  Annotation of p65 binding sites in proximal promoters and enhancers of glycolytic genes, with impacts on gene expressionHK1HK2HKDC1GPIPFKLiPFKMiALDOATPI1GAPDHPGK1PGAM1PGAM2PGAM4ENO1ENO2PKLRPKM
Genes (15): ALDOA, ENO1, ENO2, GAPDH, GPI, HK1, HK2, HKDC1, PGAM1, PGAM2, PGAM4, PGK1, PKLR, PKM, TPI1
